Paper: PMC2868345
Source: Rummagene, which extracts columns of genes from supplementary tables. Genes are given as human symbols even where the study used another organism, and not in the table's order.

Column: nihms166019.nxml--A_Primers_and_Probes_for_quantitative_RT-PCR
Caption: vs all non-RT with a p-value of <0.001 in each are provided in Supplemental **Table 2**  Genes with a p-value of <0.001 in each comparison of RT vs non-RT, RT vs CMN, RT vs CCSK, RT vs WT, and with a fold change of >2 or <0.5 in the comparison between RT and non-RTGenes Associated with INI-1SMARCB1*ATP1B1COL5A2DOCK4 *, #NQO1PLOD1PTN*PTP4A2PTPRK *,#RSU1 #SPOCK1*SPP1#SERPINE2*Neural DevelopmentCDH2CITED2CRIM1CXCL12DPYSL2ENC1FSTL1FYNHES1IGFBP2LAMA4LAMB1LEF1LMO4NAV2NCAM1NOTCH2RND3SOBPSOX11SPON1TSPAN5MYC-C TargetsABCE1ACAT1AHCYCORO1CCYCSDDX21ENO2MTHFD2MYO1BNEFHPAMSLC39A14TFRC#Tumor Supression, Invasion, or MetastasisCOL18A1MMP12NCOA3SELENBP1TESZNF217Transcription RegulationAFF1ATF5ATXN1BNIP3CBX6GPR177GTF3AHIST1H2BKHOXA11KHDRBS3NRIP1SHOXZMIZ1Signal TransductionPDE10ADDEF2DUSP4FARP1GCGGNAI1GNG12IRS2PLCB1PSD3RIN2MiscellaneousALDH7A1APLP1B4GALT5BDH2BLVRBBTBD3C12orf24C18orf1C1orf9CHST1CHST2COL4A2DCHS1EMP3FAM59AFER1L3FLJ13197PLBD1FXYD6GRB10GLULGYG1KIAA0644LIMCH1NIT2PFDN4PGAM1PLP2PLTPPPP3CASEPT11SH3BP4SNX10ST6GAL1TNNT1TWF1
Genes (8): GAPDH PTN PTPRK SMARCB1 TFRC CCND1 NQO1 FYN

Column: nihms166019.nxml--Gene_Symbol
Genes (112): SPP1 TNNT1 KHDRBS3 DPYSL2 COL5A2 ZMIZ1 DDX21 H2BC12 CYCS GRB10 SUCO ABCE1 IGFBP2 GNAI1 BLVRB COL4A2 COL18A1 SPOCK1 HES1 ZNF217 PLP2 NAV2 PLOD1 FYN SPON1 PLCB1 SNX10 RND3 NIT2 LIMCH1 WLS FSTL1 RIN2 B4GALT5 LAMA4 SELENBP1 CITED2 AFF1 PSD3 DOCK4 HOXA11 APLP1 NQO1 IRS2 CHST2 NEFH GLUL PTPRK NCAM1 CBX6 CDH2 SERPINE2 ST6GAL1 ENC1 SMARCB1 GYG1 CRIM1 CORO1C EMP3 LEF1 TES ATXN1 SEPTIN11 DCHS1 PLTP MMP12 SH3BP4 LAMB1 SLC39A14 AHCY BTBD3 SOX11 GTF3A FXYD6 PLBD1 ATF5 GCG DUSP4 CXCL12 PTP4A2 LDLRAD4 MTHFD2 TSPAN5 MYO1B CHST1 TWF1 GAREM1 BNIP3 ALDH7A1 PDE10A PGAM1 PTN BDH2 ATP1B1 ACAT1 ENO2 PPP3CA GNG12 FARP1 NCOA3 ASAP2 TFRC SOBP NRIP1 PFDN4 SHOX NOTCH2 LMO4 RSU1 PAM MYOF FAM216A
